Paper: PMC6707807
Source: Rummagene, which extracts columns of genes from supplementary tables. Genes are given as human symbols even where the study used another organism, and not in the table's order.

Column: Table_1.xlsx-Sheet1-Gene_Symbol
Caption: we identified 269 genome-wide significant CpGs corresponding to 191 genes ( Table 2 and **Supplementary Table S1**)  Click here for additional data file
Genes (154): ABCC1, ACE, ACVR1, AFAP1L1, AGAP1, AGO2, AGRN, AGTRAP, AGXT2, ANKRD33B, ANTXR1, APP, ARHGAP10, ASTN1, B3GALNT1, BANP, BCL2L2, BRDT, BTRC, C12orf75, C2CD4C, CACNA1D, CAMTA1, CASZ1, CCDC88B, CELF4, CGNL1, CHD9, CLRN1, CLSTN2, COL4A2, CPLX2, CRABP2, CREB3L1, CSMD2, CX3CR1, CYB561, DEAF1, DENND2B, DHCR24, DMPK, DSCAML1, DUT, DVL1, EGR3, EHD3, EPB41L4A, EPHB2, FGFR2, FTCD, FYN, FZD2, GDF6, GJA4, GJB4, GLDN, GLI2, GNG7, GPR3, HAVCR2, HIVEP3, HLA-B, HLA-C, HLA-E, HLA-F, HLA-G, HS6ST1, HSPB7, IGSF3, IL10RB, IL6ST, INHBB, IQGAP3, KDM4B, KIAA1549, KRABD3, LAMB2, MAF, MAGI1, MAST4, METRNL, MGAT5, MMP28, MRC2, MSL1, MTHFSD, NAPSA, NCK2, NCOR2, NCR2, NDUFS6, NEURL1B, NFATC4, NRP2, NWD1, NXN, PATL2, PBX1, PHF21B, PLEC, PLIN2, PLPP3, PLXNA4, POU2F3, PPARD, PRPSAP1, PRSS35, PTPRE, PYCR1, RADIL, REEP1, RIN2, RND3, RPTOR, RTEL1, S100A12, SAV1, SDE2, SEC16B, SERBP1, SH3RF3, SHC3, SLC22A12, SLC22A7, SLC45A1, SLC6A18, SPSB4, STAT1, SVIL, SYNGR1, TAP1, TBC1D1, THY1, TMEM176B, TMEM37, TNFSF10, TNS3, TOM1L2, TREX1, TRIM26, TUBB3, UBE2I, UNC5B, VAMP5, WASL, ZAP70, ZBTB1, ZBTB17, ZBTB38, ZFYVE28, ZMIZ1, ZNF35, ZNF423, ZNF641

Column: fgene-10-00724.nxml--Gene_symbol
Caption: the top 10 CpGs that, in conjunction with TMB, have a synergistic effect ( **Table 5**)  List of the top 10 synergy sitesAGRNTNFSF10KDM4BHIVEP3VAMP5CCDC159TMEM205CSMD2SVIL
Genes (9): AGRN, CCDC159, CSMD2, HIVEP3, KDM4B, SVIL, TMEM205, TNFSF10, VAMP5

Column: Table_7.xlsx-Sheet1-Ligand_Receptor_ApprovedSymbol
Caption: ligand-receptor pairs were significantly associated with ORRs at a P value ≤0.05 threshold ( **Supplementary Table S7**)  Click here for additional data file
Genes (54): CCL1, CCL19, CCL24, CCL3, CCL5, CD209, CD34, CD52, CD86, CXCL12, CXCL17, CXCL6, CXCL8, DLL4, EFNA1, EFNA2, EFNA3, EFNA4, EFNA5, EFNB2, EFNB3, EPHA4, EPHB2, FGF1, FGF6, FGF8, FGF9, FGFR2, FZD1, GHRL, HBEGF, HGF, IGFL2, IGFL3, INS, INSR, KITLG, LTA, NRP1, NRP2, PDGFB, PDGFC, PTPRC, PYY, ROR1, SELL, TGFB2, TNF, TPO, VEGFC, VEGFD, WNT3, WNT5A, WNT7B

Column: Table_7.xlsx-Sheet1-Unnamed_1
Caption: ligand-receptor pairs were significantly associated with ORRs at a P value ≤0.05 threshold ( **Supplementary Table S7**)  Click here for additional data file
Genes (62): ACKR3, C3AR1, C5AR2, CCR2, CCR3, CCR4, CCR5, CCR8, CCRL2, CD22, CD34, CD44, CD72, CMKLR2, COPA, CTLA4, CXCR1, CXCR2, CXCR4, CXCR5, EFNA2, EFNA5, EPHA3, EPHA4, EPHA8, EPHB2, EPHB3, FCGR1A, FGF3, FGFR2, FPR2, FZD1, FZD2, FZD3, FZD4, FZD5, FZD6, FZD7, GPR35, GRN, ICAM3, IDE, INHBE, INS, KIT, LTA, MPL, NAMPT, NAT8, NPY1R, NPY4R, PDCD1, PODXL, PRLHR, PTH1R, RIPK1, RXFP1, SCTR, TEK, TNF, VEGFA, WNT5A
